Source: Rummagene, which extracts columns of genes from supplementary tables. Genes are given as human symbols even where the study used another organism, and not in the table's order.

Genes (7): GSE1, XPO1, MBOAT2, DNAJC6, MORC3, TLCD4, UBXN7
Column: pone.0141214.s011.xls-circRNA_candidates-host_gene_annoation
Caption: loci that so far were not shown to have a specific blood related function (**S2 Table**)  Details on top expressed circRNA candidates.(XLS)  Click here for additional data file

Genes (2422): ATP2B1, ERC1, NUBP1, ERCC6L2, REEP3, STX17, TTLL5, RAPGEF5, USP46, MACF1, SETX, WWC3, NKAIN1, ADPGK, EPDR1, GRIP1, CPLANE1, SF3B3, RAB3D, CENPE, NSUN2, HEATR5B, AMN1, TTC39C, LCOR, POLR3C, ITGB3BP, ZNF398, NCAM1, RLF, SLC24A3, RIMS1, ZNF827, DNMT3B, APAF1, PIK3CB, EPC2, VPS13A, UBE2J2, DHX33, NUP88, CLPX, EXOSC9, SMARCC1, SH3BGRL2, TTC28, SMC4, TRUB1, ARFGEF2, ZFC3H1, BROX, CDR2, ZMYM2, CD2AP, DCUN1D4, KLHDC1, NFKB1, CEP250, ELMOD3, SCFD1, TRIO, SLC25A26, MAGOH, JAZF1, GDI2, TMEM135, LNX2, TTC33, FBXL20, CDK8, DCAF6, VPS53, AMBRA1, ZNF462, L2HGDH, ZNF418, PSD3, CRY1, TOP6BL, CADM1, HCN1, CENPK, ANKRD26, HAT1, UTY, ZBTB24, PPBP, EPHB4, USP31, FNDC3A, HP1BP3, GTF2F2, THOC2, CRBN, ZC3H12C, UPF2, DIS3, STIL, RUFY2, RAB3GAP2, RB1CC1, SUPT20H, SMARCA5, IQGAP1, SYNDIG1, ATL2, PUM1, PDE4D, CARMIL1, CAPRIN1, USP4, SLCO5A1, PIAS2, FRMPD3, CCNE2, VIRMA, VAPB, SYN3, SLF1, NF1, FLVCR1, RBM41, SNRPN, CBFA2T2, CNOT2, MTDH, SLC41A2, NTRK3, CPT1C, WDR62, ACYP2, PRDM5, CRYZL1, SMO, ZNF91, GCLM, BRCA2, PRPSAP2, NUCKS1, IMMP2L, ANKAR, SETD3, KDM1A, RAB23, TUBGCP3, FAT3, RNF180, ZNRF2, ICA1L, NUP62CL, NCOA2, ZNF407, CAMLG, MARCHF7, NSL1, ZNF609, PRELID2, OPA1, TRMU, FUT8, APPL1, KDM8, BRCA1, AFTPH, TAPT1, KIF1B, FGG, PRKD3, MAPK9, ZCCHC8, SLIT2, SORBS1, SAV1, AP3B2, ITGAL, XYLT1, RYR2, ZBTB44, CD58, HMGB2, ABCA3, DCAF5, NUP35, KLHL3, INTS6L, SLC37A3, DPH7, RERE, BBS4, ZC3H7A, RBL2, KIF15, DMXL1, SNX9, LDAH, PDE10A, GNAL, ZCCHC2, SMARCA2, EPHA3, PPP6R2, GAN, TPRA1, HECW2, SNRNP48, PRMT5, SENP1, SLC39A14, PLCL2, PSMA4, KITLG, TRNT1, RAD23B, FCHSD2, WDR47, SGMS1, RAB10, RSU1, PIP4K2A, TOP1, SH3GLB1, EMSY, ZFY, NBR1, EMC2, PLEKHA5, MARK3, CRIM1, PLCE1, TNFRSF21, NSD1, MLH3, TMEM67, SRFBP1, DENND4C, SATB1, NPEPPS, SMAD5, RIC3, NR2C2, ERI3, ERLIN1, BTBD7, GPBP1L1, TRIP12, TMEM181, ARHGEF12, TCF12, ABL2, GUCY1A2, ME1, CPNE1, CYP20A1, PLPP4, GRHPR, RAB3IP, KPNA1, GFPT1, MAML3, GPLD1, PLPPR5, NUP153, PCSK5, ANKRA2, DUS2, PPP4R3A, EIF2A, CDH1, ERBB4, ATP8B4, PPP1R13B, NARS1, KRIT1, ABCD3, ZCCHC4, NIPSNAP2, SV2B, UBE4B, SRCAP, AP2A2, DROSHA, CACNA1B, ATAD5, SIK3, ICA1, ABCG2, CKAP5, SLC71A1, ARMC2, INTU, TMEM87A, PAK1IP1, YY1AP1, FLRT2, CRMP1, RAB6A, SPAST, AFF1, MIMS1, PHACTR1, UBE2H, CCSER1, MTR, EPHB2, GABRG3, ZCCHC7, APLF, CNTN1, GLCCI1, PEX3, CMTM6, SESTD1, KAT6B, PRUNE1, TARS3, SNAP91, FAM114A2, CNTRL, AZIN1, USP24, DOCK1, TPST1, CSE1L, LTBP1, MAPK10, SLC36A1, FKBP3, GALK2, AAGAB, AFF4, KCNH8, AQR, C5, BRWD1, VCF1, MAN2A1, BABAM2, TSNAX, KDM6A, SPECC1, NUP42, UGCG, CFAP43, USP39, BAZ2B, MSH3, HMGCR, SYNJ1, LINS1, CREB1, FOCAD, CLEC16A, NEDD4L, RAD17, SPIDR, ESRRG, R3HDM1, POMT1, POLI, YME1L1, EIF5B, RNF144A, NUP85, DYSF, MCM10, GPBP1, RILPL1, TOR1AIP2, ANKRD44, PER2, NEK9, LRRFIP2, SMARCA1, MAN1A1, SGCD, CHEK2, KANSL1L, TRAK2, PRKRIP1, POLQ, ADGRA3, MYH9, LRRC40, FAF1, ZEB1, GAD1, UBP1, KLHDC10, DTNB, MASTL, DDX5, SRGN, DOCK7, RNF152, GCC2, TMEM116, PAK1, CANX, TNRC6C, ADGRL1, MIPOL1, POLK, FANCC, FOXJ3, ZBTB8A, DCLRE1B, FIP1L1, MTRF1, TPCN1, TMEM178A, ITSN1, XRN2, DHX29, SATB2, PHKB, RREB1, CHD2, AP5M1, PPP2CA, SPATA6, SMYD3, CCDC77, TASOR2, PAK5, PPP4R1, RNF169, EMC3, RNGTT, WDR7, PELI2, BCKDHB, SYMPK, KHDC4, FBXL13, COL21A1, DNAAF9, SNX27, RIMS2, USP1, CADPS2, PCDH7, CLASP1, DCAF17, CLOCK, ENOPH1, REPS2, HAGH, ME2, CR1L, RPS6, LMBRD1, TEX10, ELP3, MORC3, JARID2, MAPK4, NDUFS4, RAB4A, SAXO6, ZFPM2, RTN3, CYFIP2, SPC24, PCNX1, WIPI1, TSPAN18, SLC4A4, AFF3, NMT2, STAG2, RARS1, RECK, TRDMT1, ZBTB41, RMDN3, TNIK, VPS13C, TENT2, PBX3, ATP6V1C1, SLC9D1, USP37, AKAP6, EPS15, ZFYVE26, CEP120, VWA8, FAM171A1, CEP72, EXOC6B, CEP57, STXBP5, GLIS3, DOCK4, GPSM2, LYRM1, MRTFA, TTC19, CENPF, IPO9, ZNF280D, SLC12A2, PEDS1, SLC16A10, WDR37, CDIN1, FGD1, IFT38, TTLL7, NTRK2, LYPLAL1, MED1, TALDO1, SLC20A1, SPTA1, ANK1, ISOC1, ASPH, GFM1, MAPK8, NRIP1, UBAC2, TRIM37, SHOC2, NR1H4, SMOC1, TEX9, GOLGA4, ENC1, NRCAM, TRAF5, OMA1, BNIP3L, SAFB2, ORM1, MFN2, METTL9, AP3S2, MAP3K13, NLK, MACROH2A1, TAOK1, KLHDC4, NUP160, IKBKB, RADIL, ATF6, LMTK2, ARHGEF11, RPRD1B, ERBIN, ESCO1, SRSF4, SLC10A7, DHX8, DENND1A, LMBR1, WDR49, CORO1C, LCLAT1, SMARCAL1, STRN, EPB41L4A, ORC5, BCLAF3, TM9SF3, ANKRD11, GLG1, ETV6, KIAA1328, RALY, NIN, RC3H2, MIER1, BTRC, PIP5K1B, CDKL3, NCAN, MAN2B2, ADD1, RNF38, GRIN2B, GABPB1, RRP36, CPEB3, ADNP, CCNY, RIT1, ZNF484, RGS10, MPP1, DAGLB, MRPL47, ANK2, KDELR2, PIKFYVE, BCAT1, LRCH1, EPN2, EIF4G3, PTPN13, RELN, PBX4, AGO2, NEK1, MED30, EBF1, SLC22A3, RAD54L2, SDK1, CHPT1, CATSPER3, PHF19, ATG3, RFC1, AGGF1, PTBP3, ARHGEF9, NPHP1, TCF4, MAGT1, MPHOSPH9, ZDHHC5, SFRP4, PPP3R1, UBE3D, BUD23, STXBP5L, FGFR1, ATAD2B, WSB1, UNC5C, ZMYM6, TRIM2, PDE3B, SKA3, UBAC1, DAAM1, SPG11, COA1, NAV3, DOCK3, SHKBP1, RAP1A, ANO4, PRPSAP1, NUSAP1, IQCK, TNS2, MYO5A, MAP3K4, ITGA4, STAM2, XKR4, MRAP2, RICTOR, GFM2, AGPAT4, MGA, LIFR, RIPK1, RGS7, MAPK8IP3, KIZ, SH2B2, CSRNP2, RPL17, NDST3, SIPA1L2, YAF2, PCNT, PPA2, WNK1, PAK3, DIP2C, GARRE1, MLLT3, ZNF778, DNAJC16, RFC2, PHACTR4, TMEM41B, VPS35L, TRIT1, HYCC1, VWC2, SDCCAG8, GDAP1L1, ASXL3, FAT1, FBXL3, LZIC, ATP13A3, ACTR3, MAP4K3, TEAD1, ZFX, ZC3H6, SPI1, SENP6, COG6, EIF1AY, GSR, CARF, HLTF, RPA1, ZC3H14, FGFR1OP2, SIRT5, ZKSCAN1, KCNH7, FRAS1, MBNL1, INPP5B, DEK, YEATS2, MTO1, NBEA, SH3RF1, ZNF707, PITPNB, KIF5B, STK3, ATP9A, ALDH3A2, TMEM132D, FOXN3, TP53BP1, ANKRD27, POFUT3, NMRAL1, SLC22A23, USP45, GRIK2, CPSF6, CTC1, YPEL2, SBNO1, ACTR10, SPIN1, OSBPL9, ZNF568, EEA1, MVB12B, GRIK1, CNOT1, GSE1, RFX7, POLB, HNRNPM, GPATCH2L, SCAP, AFAP1, TTBK2, ZDHHC4, DISC1, EIF2AK1, MICU3, AGTPBP1, RELCH, MANBA, NEMF, MYO9A, ANKLE2, PFDN2, RSRC2, REV1, MGRN1, PIAS1, CDK13, METTL6, BARD1, TBPL1, EZH2, RELL1, ZNF577, OSBPL11, SBF2, SLC39A9, MAST1, ANLN, SLC66A2, BRF1, MNT, ERCC2, PDCD6IP, SP100, CRCP, ZNF148, PBRM1, CNST, SLF2, SLC30A7, GDAP2, NPAT, KIF20B, NR3C1, USPL1, FKBP8, KDM7A, LARP4B, IFNAR1, BIRC6, EPHX2, RDH11, AXIN2, SLC35F5, UBAP2, FAM216A, WDPCP, SLAIN2, NRXN3, HERC1, IGF2, LEPROTL1, SETDB2, SEPTIN2, ATP23, NHLRC2, ODF2, ZNF652, GBF1, UBLCP1, TSG101, QKI, CARD8, TIAL1, TRAF3, TRA2B, PACS1, DPP10, MSANTD3, CRAMP1, EFCAB13, TM9SF2, HSPA9, LUC7L3, NRG1, EFR3A, PCED1B, G3BP1, AGAP1, LSM8, CDYL, TMEM131L, GPATCH1, STT3B, MED13, AKT3, VPS50, ADGRL3, NFASC, EDIL3, STXBP3, VTI1A, UIMC1, STX7, GTF2B, DNAJC2, CCSER2, ALS2, APPL2, HM13, KNTC1, LRR1, CHD7, MGAT5, MTMR7, KPNA3, ZNF608, ST3GAL3, SLTM, TAX1BP1, EIF3A, MTREX, FNTA, PCCB, TIMMDC1, RNF217, AEBP2, GRAMD4, BTBD9, PARP6, EXOSC1, PKHD1, UHRF2, DZIP1, ELF1, SLBP, MON2, CEBPZOS, NDC1, KIT, TNKS2, CPD, GPN3, STAM, UNC13C, FBXL5, PIK3CA, KLHL1, MYRIP, TASOR, CCDC18, CARHSP1, ARL6IP1, CLIP2, MLH1, WDR20, FAM117B, CUL4A, MED14, CFDP1, GTF3C5, STAG1, GIGYF2, DNM2, PASK, HIF1A, CDC42BPA, TBC1D32, ATG7, SH3GL3, CNTN5, NCOA3, SLC38A1, SLC7A6, FBXL17, GAPVD1, ACSL6, GOLPH3, GRID2, PTPRA, PTPRK, NELL1, MYO9B, MATR3, PLEKHM3, SAP130, ZFAND4, NUP205, BKGD, NAA15, SMG1, BAG1, GON4L, RNF121, CDYL2, WDR1, PARN, HBS1L, AMMECR1, PAIP2, EHMT1, SCAI, TBC1D30, DYNC2LI1, JMJD1C, MAP4K5, GABPB2, PRIMPOL, ITGB8, NEIL3, STX5, UBAP2L, YIPF6, DGKB, CEP170, AASS, TRMT2B, AP3D1, ANKRD13C, CCDC126, RAPGEF1, PEX6, CSDE1, RBBP7, HABP4, PAX3, DEPDC5, MINDY3, ATF2, CCS, MPP7, TRAPPC9, STK40, PSMA7, TAMM41, FAM120A, ZGRF1, CCNB1, RPS6KC1, ZNF638, RAD54B, MRPL22, KREMEN1, DBP, EVI5, SYNE1, KATNA1, CWF19L2, UBR2, UNC13B, DENND3, SELENOI, GOLIM4, TBC1D22A, CFLAR, UBR3, NUP43, PTN, BCL2L11, USP30, LPAR1, EIF3B, ETFA, NCKAP1, FLNB, ANK3, CCDC7, TLL1, EPHA7, ATP11B, PAPSS1, SCCPDH, TTLL1, CCDC47, UMAD1, TTL, NDUFS1, CD36, TCF25, E2F4, CREBBP, SRP54, BACH1, HDGFL3, FBXO7, C2CD5, FHDC1, IL15RA, ARHGAP19, ATXN3, TRPM7, LDLR, TRPM3, SDHAF2, LARP1B, ZRANB1, MAPDA, PRC1, EHBP1, CNTNAP5, ACADM, NBEAL1, AGPS, TP53BP2, SENP2, RABGAP1, SCAMP1, PRELID3A, MDN1, PACRGL, MKLN1, NFIX, KIF3B, PINLYP, EFCAB6, ABLIM3, INO80, NDRG3, VEZT, BIRC2, PAK2, PAN3, SLC15A4, GRID1, FTO, SLC60A2, TCTN2, RAB18, TAOK3, ZNF586, NASP, PAPOLA, TUT4, SPART, JAK2, RBPMS, CCDC158, PICALM, PRR11, SAMD3, TOP2A, SRSF1, CDC14A, SLC1A4, NPAS3, SLC38A9, FAM13A, MYH10, SLC2A9, CSMD3, ZMYND11, PIGK, MAP2, STAU1, TTC7A, ZC3H7B, PHTF1, NBAS, SFMBT2, SAMD4A, FNDC3B, ST3GAL5, CACNB2, IFT88, LSG1, USP15, C1GALT1, TDRD3, SPICE1, ATRIP, RBM6, PSME4, ZDHHC21, AKAP10, CCDC9, GUCY1B1, GALNT10, ARHGAP10, TMEM161B, ATRNL1, ST3GAL6, ITM2B, BRIP1, HPRT1, UMPS, PDZD8, LUZP2, SASS6, CD99L2, ZMYM4, CASP9, PHF3, ZNF544, FAM151B, CAP2, EXOC6, PPP3CA, VAMP3, PANX1, WAPL, PTPRG, EIF3M, CSPP1, FNBP1L, FUBP1, APPBP2, RPRD1A, FMN2, KAT7, USP49, M6PR, BDP1, CNIH4, GLIS2, CEP85L, GPC3, ELMOD2, FOXN2, HNRNPA2B1, FNBP4, MYO1F, FARP2, CNOT6, DCP2, CHD1L, ATG5, FGGY, DOP1B, IL1RAPL2, EPB41L4B, ANKS1B, ZNF585B, AAK1, TNPO3, NUP54, RUNX1T1, CPQ, PDLIM3, GMFG, TMOD1, PKNOX1, ESYT2, TAB2, ITCH, FBXO11, PCSK6, ARID1A, HECTD1, TRAM1, TMTC1, TMEM268, LPIN2, CNOT11, PLXDC2, TBCK, PRKCA, ERGIC2, UBE2D2, CARM1, PRDM2, TFRC, PCCA, RBL1, SEC62, ZNF236, DIPK2A, OTUD3, MED27, DMXL2, GSK3B, GARNL3, DLG1, CERKL, ORC4, NEDD1, ZNF536, DDHD2, MIB1, CUX1, KAT6A, EPC1, GALNT8, MIGA1, DOCK11, TLK1, UBR5, ZC3HC1, TOPBP1, SANBR, MMD, MTMR10, LCAT, SAFB, GCN1, FRYL, DENND1B, GALNT17, DIMT1, LRWD1, SLX4IP, UBR4, OCRL, XPO7, TUT7, TMF1, ATP6V0A1, PSMD5, AARS1, EIF3D, SEMA3C, PTPRT, ANKRD17, FAM227A, CREG1, RSL1D1, TMED2, NCBP3, TRIP11, SLC9A7, PARD3, RNF149, GRK3, SYNE2, CFAP97, PTRH2, HMBOX1, LRBA, PCNX2, TMEFF1, TMCC1, DIDO1, SSR1, CERS6, TMCC2, BABAM1, FARS2, DGKI, ATP2C1, HMGCLL1, TRAPPC8, PRKCSH, MDM2, PIK3C3, KPNB1, NOL4, RPN2, FLACC1, MPHOSPH8, KHDRBS1, SH2D4A, NAA16, SEC31A, HECW1, FECH, DIP2B, ECSIT, SLC45A4, LYST, ADCY9, DPF3, ZDHHC7, SLC30A9, MARCHF8, ZNF346, ODR4, MRPS35, BBS9, SORCS1, CNTN4, LRP6, MINPP1, BPTF, TNRC6A, PDS5A, NFE2L2, NAXD, TENM3, TRPC1, WDR76, ZBTB46, RUFY1, BMPR2, MFSD8, TBC1D14, PEX1, TEX2, CLN3, STX12, UBE2G1, LRP8, NFIB, TBC1D4, SMCHD1, SIPA1L1, PDCD10, KCNQ5, GABRB2, PLPBP, DENND6A, KIDINS220, IRAK3, MTHFD2L, ASXL2, SHF, ME3, ZDHHC17, THADA, NFX1, SHPRH, IBTK, FAM53B, RMC1, BNIP2, RASAL2, PRRC2C, GDPD1, ACAP2, CENPS-CORT, PLEK, PLTP, ARMCX4, PRDM10, SPAG9, SRBD1, NPLOC4, RNF214, NIPBL, SLAIN1, VWA3A, RASGEF1B, SLC39A8, AP1G1, DYNC1LI2, DNM1L, INTS3, ATXN7L1, DYNC1LI1, EIF2B3, USP25, TSC22D1, TOP3A, MED21, DNAAF11, ACP6, ADAMTS17, TSN, DNAJC6, SPG21, BOC, GABRB3, NOM1, KCNN2, UGP2, CYP26B1, ARID2, WDR33, PRUNE2, RGCC, SIPA1L3, MTCL1, PLXNC1, XPO5, SPATS2, PARP2, HACE1, MBOAT2, CHD6, C2orf76, MLIP, ANKHD1, ATXN7, EIF3H, REEP1, USP33, NINL, SEZ6L2, UTP18, INTS2, MTCL2, FKBP1B, UBXN4, SNX11, MAST4, TERF2, AP4M1, PHTF2, CGAS, SKAP2, RSRC1, PPP1R7, SNTG1, ATRN, FMNL2, RYR1, LIN54, PKD2, EIF4ENIF1, BAZ1B, PHIP, TUSC3, UCK2, ASAP1, QTMAN, CEP192, TBK1, IFNGR2, ACSL3, CTCF, STRBP, VRK1, ASCC2, WDHD1, SAMHD1, REPS1, ADAM32, GAB1, RAPGEF2, NEO1, PRKAG2, MEGF10, USP54, SLMAP, NDST4, TNRC6B, GLCE, PMS1, ETNK1, MINAR1, ORC2, ARPP21, KMT2C, DYNC2H1, SEC63, PDCD11, PEX13, CCDC134, FGD6, SCRG1, BRINP1, COX5A, ARHGAP12, FNIP1, CEP112, MGAM, TULP4, ZNF521, HSPA4, LHPP, CRLF3, COPS2, FAR2, FRY, SGCE, ERCC8, TXNDC16, PPP2R3C, PFKFB4, DCBLD2, HFM1, IFT46, ZNF766, NDE1, CCDC14, ATXN10, RFX4, GAS2, TBL1XR1, KCMF1, DNAJB12, MAPK1, ALB, OARD1, MAGI2, ZUP1, SYF2, SOS2, CSNK1G3, KLHL7, KIAA1549L, LIG1, TUBGCP4, SUPT5H, RPAP2, EPSTI1, SFMBT1, MBTD1, ZSWIM5, CUL3, CSGALNACT2, MIA3, ATP5F1C, DMD, WDR44, ST7L, ADIPOR2, RNF130, PRIM2, RUFY3, ZC3HAV1, PNN, RHOBTB3, PAPOLG, NUP107, RBM39, STX6, GPR137C, ELAVL2, SIAE, TMOD2, MCCC1, ERP44, KDM5A, AGFG1, STRN3, FBXO10, IKZF1, CDK17, FEM1C, BIVM, A2M, DAPK1, CYLD, SLC4A1AP, AFF2, ZNF394, TMEM245, ASAH1, TFDP2, RAD50, DNA2, AKAP9, DYRK1A, EIF5, XRN1, MAN1A2, MELK, MALT1, SMARCD1, RSBN1L, RAB2A, ZCCHC17, KIF23, PTPN22, ATP8A1, CEP152, HECTD4, APC, ANO10, PDE4DIP, ASXL1, DNM3, GOSR1, DPP8, BICD1, SLC14A1, KIF26B, NCAPH, HOOK3, RPS6KA5, CEP63, ATAD2, DPYSL5, KIF11, KCTD3, ZC3H4, CEP20, FASTKD1, CASK, NPRL3, AKAP7, DZIP3, NDFIP1, AGPAT5, SFXN1, TET2, SEC24A, RASA2, GATAD2A, ROBO1, EPB41L5, MAD1L1, BACH2, PSEN1, ZDBF2, PLOD2, ERO1A, PUM2, GPT2, SWT1, RBM27, TRIM24, TBC1D31, ARMH3, GOLGA1, PMPCB, GFAP, KLHL24, FGFR2, ADARB1, NUP58, CCT3, OGDH, ARSL, TRIM33, C3, CLIC2, CRKL, C6orf89, EIF4G2, CASP8AP2, PPP6R1, UNC79, TSPAN15, TET3, PTK2, SEC61A1, EPB41, KCNK10, RBBP8, C2orf42, BMERB1, FEZ2, PTPN4, CAMKMT, UTP4, SNCA, C2CD3, N4BP2L2, MYCBP2, ZNF644, KIF24, CCDC88A, OBI1, DLG5, DDI2, METTL3, MRPL30, CDC73, MAST3, DNAH14, ANKH, GLE1, ST6GAL2, AMFR, USP42, UBQLN1, ZMYM5, WDFY3, MCF2L2, BNC2, RALGPS1, ATXN2, UBXN7, ARHGAP32, DGKH, PITRM1, PHF8, PCM1, MTOR, RETREG3, LRP11, DCUN1D1, GOLPH3L, CEP43, ZNF569, TANC2, KRABD5, DNAAF5, FANCB, EEFSEC, UGGT2, RPTOR, MYO16, DYM, SMAD2, TMEM165, SLC11A2, CEP95, RNF111, FUNDC1, RAD18, AGT, PHF20, CDS2, UGGT1, EP300, ZNF841, ELF2, CSNK1G1, DPEP2, DHDDS, CLSPN, CDC27, RAVER2, CDH20, NARS2, GMPS, TMEM38B, ABCC4, EGF, ZNF512, TBC1D12, IGF2R, ABCB9, CEP162, MAP3K1, TANC1, PHLPP2, FRMD4A, ENOX1, CLVS1, TRHDE, PNISR, POLD1, FANCL, HIPK3, POLR2E, CTIF, SUSD1, TMEM50A, DGKD, TTLL11, SLC33A1, WDR41, TGFB1, PHC3, POLN, NAA35, MED29, LONP2, PHF12, LATS1, LPXN, KCTD8, ITSN2, KIF14, KLHL8, DCLK2, SEPTIN11, ZZEF1, ELK4, NPHP3, LBR, KDM4C, FHIP2A, ZNF800, SCMH1, RALYL, BBX, HMGCL, COA8, CCDC125, MBD5, CUL5, ARHGEF26, CHD9, AOPEP, NELL2, MTA3, EEF1AKMT1, ZFAND3, MBTPS2, BCL11B, EVC2, REV3L, NSD2, EFCAB14, KAT2B, AK9, UQCRC2, CEPT1, CNTLN, HMMR, SLC16A14, MTSS1, HBB, ABLIM1, TRIM58, SENP7, TRNAU1AP, FAM135A, NLGN1, ASH1L, PPP6R3, ANKIB1, VANGL1, SPAG16, LNPK, CEP85, C1orf50, LRRC49, NCOA6, NFATC3, MED12L, AP3B1, TCEANC, PIK3C2A, IGF1R, ANKRD12, EYA3, KMT2A, GALNT18, USP32, USP48, PGAP1, RPS6KB1, TXNL4B, FNBP1, SMARCB1, USP36, MNAT1, TAF2, CLNS1A, KDM4B, CEP135, PCMT1, ZNF592, NFIA, EML2, HADHB, FXR1, COG3, TBC1D5, RFC4, CD226, KIFAP3, HMG20A, ARL13B, CLASP2, DNAJC1, SLC25A16, SEC22A, MAP3K5, HERPUD2, SOBP, PGM2L1, EML6, FAM171B, UROS, LMBR1L, CTBP1, NRXN2, TANK, ZNF483, LPGAT1, DGKE, ADGRB3, ATF1, LIN9, TBC1D23, RHBDD1, RBM5, ERMARD, ECPAS, MARCHF6, PRKCB, RASA1, CACUL1, CACNA2D1, ZNF362, MITD1, RNF216, PEAK1, UBE3A, ABHD2, RBM23, LAPTM4B, SPIRE1, CREBL2, RPRD2, RBM4B, QSER1, MACO1, ACVR2A, ZFYVE1, YPEL1, SMC1A, BRD10, PTGR1, SNCAIP, DST, TBCD, TRAPPC6B, LDLRAD3, IPO11, SEMA4B, NOCT, PDIA5, RARS2, USP34, CTSB, CAMSAP2, EPS15L1, MCU, WIPI2, UBN2, KNL1, GNB1, PDE8A, DDX17, PTPRM, SDF4, VTA1, COG2, RYR3, DNAI4, TMEM38A, PREX1, UBE2R2, PPARA, SPATS2L, HTT, SVEP1, LOC400499, ZCCHC14, MBNL3, UBE2J1, RCAN3, ZZZ3, PPP1R21, ARID1B, ADAMTS6, RNF19A, CACHD1, PCF11, NRXN1, WAC, PSTPIP2, APBB2, RPN1, SCN8A, ZNF277, HPS4, CEP350, ECE1, LMF1, WDR26, MFSD2B, EPRS1, UTRN, NTNG1, TLN2, USP6NL, ICE2, ARHGAP17, FN3KRP, PRKAR2B, DLGAP5, DYNC2I1, CBL, FADS2, HOMER1, GPR161, MND1, DENND4A, TPP2, ATM, LRCH3, NALCN, RSF1, TMEM131, DHRS3, BRWD3, SEPSECS, ZFAND6, HECTD2, USP14, EXT2, MED13L, RANBP2, DOP1A, HPS5, ARL15, VCAN, KCNMA1, AFG2A, VKORC1, QSOX2, SLC9A9, VASH2, PKN2, USP22, WDFY1, KIAA1586, KPNA5, SEMA3D, TBCEL, NCOR1, WDR17, KIAA0319L, ZDHHC2, ZNF45, CEP70, AHSG, PPP2R5A, XRRA1, ARIH1, FAM228B, CCDC66, RUNX1, QTGAL, AP4E1, SLC35E2B, TTC13, PLEKHM2, ADD3, GMIP, CTNND2, CD44, NPL, PPHLN1, ABI1, PPM1B, GYPE, CRLS1, EZH1, FGD4, TIAM2, DKC1, TSPAN5, DRC8, DIAPH1, XPO1, DCTN6, GPD1L, SEL1L3, FCHO2, BRINP3, CDK19, CAMK4, NRDC, TIAM1, SLC43A1, TRIM35, TIA1, CCT2, ATP2B4, GCLC, LIG3, RIC8B, ANP32E, MARK4, ZBTB49, ARHGEF3, HUWE1, SLC8A1, TMTC2, KATNAL2, ATP7A, PDE1C, ZNF880, RANBP9, FBXO9, LYAR, SLC4A7, GINM1, DPYSL2, FBXW4, CENPH, STXBP4, PI4KB, SYT1, UBR1, FOXK2, CDKAL1, ALMS1, PDE3A, TM7SF3, UBE2K, NME7, USP3, CELF1, SNRK, NEK4, LSM14A, TMOD3, SLC30A6, BMP2K, DMTF1, CPEB2, GRIA1, FAM169A, MYBL2, CEP128, ASH2L, RACK1, ADCY1, B4GALT6, HERC4, FN1, RFX3, EFCAB11, ARMC8, GRK4, RPS6KA2, PCDHAC1, CATSPERE, PIK3R3, NDUFA10, GNAQ, PDHX, MTMR3, CTDP1, VPS13D, ILKAP, RNASEH2B, SEC24B, SOX6, ARB2A, ROCK1, CARNMT1, KMT2E, SLK, TMEM138, ATPAF2, DCLK1, CD53, MKI67, SUCO, ZNF268, COPA, CELF2, ACVR1B, PUS7L, FARSA, NOL10, GREB1L, OGFOD1, SLC9A6, NFAT5, STK39, SCLT1, CACNA1A, MSRA, NUP98, ABCA13, RYK, PSMB1, ARHGAP26, ATP9B, EED, RNF19B, TNPO1, DTL, SH3KBP1, ZMYND8, ZSWIM6, MMP24, XRCC5, ACOT8, RABGAP1L, PALS2, DNMT1, EPHB1, OGG1, P4HB, NCOA7, DNAJC3, RAB3GAP1, SMC3, RGS9, FAM13B, IFT81, AGPAT3, PARP8, CFAP251, OXR1, POLE2, RNF170, AKR1A1, RB1, ATRX, MAPKAP1, SNTB2, ZNF470, EBF3, ABCB7, SUMF1, ATF7IP, ACTR6, EML5, GPALPP1, KTN1, DNAJC5, CACNB4, PPFIA1, NCAPG, HAUS2, KCNK2, NCOA1, EIF2AK4, HROB, ROCK2, NDUFB2, FER, HACD1, CRACD, POLR2A, BTAF1, NECTIN3, PLEKHG1, CPT1A, ZNF292, AUTS2, KATNAL1, PHF7, HMGCS1, SNX25, SIL1, FGA, APLP2, RBM33, JADE3, ATOSA, MCTP1, NOP14, AREL1, SUZ12, CCNT2, SPPL3, TBC1D1, SCARF1, SQLE, CDK14, GUCY1A1, TTC17, MLLT10, FIRRM, ZBTB11, HIBADH, CLK1, ZNF79, CNOT10, MKS1, CSTF3, TRAPPC11, ARFGEF1, ADAM22, ABCC1, ASTN2, FANCA, TOGARAM1, EXOSC10, GNB4, OGA, RBM25, ZWILCH, ZBTB20, ZNF532, NUP133, HLCS, GGA3, CNTNAP2, PPP2R1B, FAM120B, DYNC1H1, CAMSAP1, DAP3, KDM1B, LIN52, RIF1, ARFGEF3, FOXP1, PHF20L1, TMEM117, ADSL, TLR1, FAM193A, UBE3C, LCORL, FGF14, NNT, UBA2, URI1, LPIN1, RCL1, PDS5B, PCMTD1, BTBD10, CRPPA, SETD2, SCAF8, PSPC1, OXNAD1, TASP1, PDE4B, RIOK1, NKIRAS2, ITPKC, ZNF124, EIF4E3, BBS1, IQGAP2, HGD, CHST15, PPP2R2C, CHN1, POC1B, SNX13, UBXN2A, HNRNPLL, WDR31, SNX14, VRK2, DDX6, BRAP, GNAO1, PILRB, ZHX3, DHTKD1, OPHN1, DEPDC1B, JHY, BLTP1, VPS37A, MCM4, VPS13B, PTTG1IP, MOB1B, NAALADL2, ARHGEF7, BAZ1A, VMP1, PRKCE, FBXW11, SSBP2, ZNF423, NHSL1, ERC2, TBC1D22B, RTN4, BACE2, STAT3, MAP2K4, NETO2, SEC23B, DDHD1, MYT1L, DENND5B, ZNF823, IFT122, CCAR1, PTPN12, RC3H1, NRF1, CNKSR2, CHFR, TET1, TMLHE, GIN1, BUB1B, DHX34, SIN3A, CCDC91, NAV1, COCH, PSME3, ARSB, CACNA1E, TJP1, SSH2, OPTN, CUL2, ZRANB3, NEXMIF, RANBP17, RNF10, TLCD4, ZNF451
Column: pone.0141214.s010.xls-circRNA_linear_RNA_expression-ENSEMBL_gene_ID
Caption: the genomic coordinates and additional information such as read count and annotation are documented (**S1 Table**)  List of circRNAs detected in human blood.Genomic location, ENSEMBL gene identifier, gene symbols and gene biotype are given together with raw read counts for each circRNA candidate in each sample. In a second sheet head-to-tail junction reads and median linear splice site junction spanning reads are given for blood cerebellum and liver samples.(XLS)  Click here for additional data file

Paper: PMC4617279 (part 1 of 2)
